Gene lists read by software from the paper's tables and supplementary files (Rummagene). Names were converted to human gene symbols, whatever the organism studied; row order is not kept.

Genes (20): CYP4V2, DBN1, DNAJB11, EIF4A2, F11, F12, KLKB1, LMAN2, MED19, MXD3, PDLIM7, RAB24, RFC4, RGS14, SERPING1, SLC43A3, TIMM10, TLR3, YPEL4, ZDHHC5
Column: JAH3-10-e022482-s007.xlsx-Sheet1-Unnamed_11
Caption: 24 genes affected by our GWAS significant markers (Table 2; full list in Tables **S4**)  Click here for additional data file

Genes (18): ADAM10, CYP4V2, F11, F12, FAM149A, FGFR4, KLKB1, KNG1, LIPC, LMAN2, MED19, MXD3, PRELID1, RAB24, RGS14, SLC34A1, TIMM10, TLR3
Column: JAH3-10-e022482-s005.xlsx-Sheet1-Unnamed_2
Caption: affected by our GWAS significant markers (Table 2; full list in Tables S4 and **S5**)  Click here for additional data file

Paper: PMC8751832
